Paper: PMC2684624
Source: Rummagene, which extracts columns of genes from supplementary tables. Genes are given as human symbols even where the study used another organism, and not in the table's order.

Column: v1.xml-Table_2-Gene; v1.xml-Table_3-Gene
Genes (10): RFC1, PEMT, TYMS, BHMT, MTHFR, MTHFD1, DHFR, CHDH, MTRR, MTR
